Gene lists read by software from the paper's tables and supplementary files (Rummagene). Names were converted to human gene symbols, whatever the organism studied; row order is not kept.

Genes (12): SGPP1 TYMS TBC1D10A TMEM160 ESPL1 GUK1 ANO2 H1-1 N4BP2L2 CDC42SE1 H1-3 SLC6A13
Column: mmc12.xlsx-Tablib_Dataset-Genename

Genes (45): TENM4 CLOCK PLPPR3 ADGRL1 MXD1 RTL8A SMARCD1 TBC1D30 ACTRT1 NAP1L3 WDR20 BCR F8 OR1M1 RPL10 EHD2 NUP214 PRSS3 ANKRD54 CYRIB KRT9 FURIN ARF5 ALDOC SMG1 AGTR1 KRT1 CRELD1 PCBP2 AP3S2 IGBP1 GTF2E1 EHD1 NFKB2 PACS2 GABRA5 APH1A NDUFB7 SINHCAF ABCD4 BTN2A2 DCP1B KRT15 RPL18 HMGN3
Column: mmc13.xlsx-Tablib_Dataset-Genename

Genes (10): ECHS1 CHMP7 MT-ND4 ATP5MG HSD11B2 POC1B MAP3K21 KRT10 DNAH9 F11R
Column: mmc11.xlsx-Tablib_Dataset-Genename

Paper: PMC9446558
